Paper: PMC8368024 (part 2 of 6)
Source: Rummagene, which extracts columns of genes from supplementary tables. Genes are given as human symbols even where the study used another organism, and not in the table's order.

Column: 41598_2021_96095_MOESM4_ESM.xlsx-1-2_vs_3-6-Gene
Caption: were divided into clusters according to the previous PCA results. Additionally, a Supplementary spreadsheet **3**  Supplementary Information 4
Genes (1247): SELENOW, MIEF1, ZNF438, ACTR2, NUAK2, NAGK, SERPINB9, FZR1, RPL9, H3C4, PSMA7, GBP2, VPS45, NFKBIA, PDLIM7, S100A12, FBXL4, RNH1, TMEM229B, PTRHD1, H1-4, CARD8, NUDT5, HNRNPA0, MR1, H2BC11, CCR5, ORC5, ZNF689, KIAA2013, KIF3C, TMCC2, DSE, ACKR1, AAR2, LSM1, CD27, CREB3L2, RNF181, AKIRIN2, TCEANC, SLC16A6, SGPL1, MERTK, CSTF1, PPP1R3D, TCEAL9, LCLAT1, SUMO3, DPF2, SH2B3, TMA7, RPL26, UTP6, MTMR2, SLAMF7, DPF3, NAGA, JKAMP, RPS19BP1, CNOT10, PSMB7, TOMM40, TTC16, SELPLG, TUG1, TBC1D25, AMZ2, RPS24, LMTK2, CDKL5, CXCL8, MANBA, CIAO2A, DHX58, RFX5, ADO, COPS2, ATG4D, SMS, EDEM2, SAT1, APH1B, CZIB, KPNA4, TK2, MTMR1, CDKN2C, CYB5R3, RTL5, NIBAN2, AP3S1, CIZ1, ACHE, SNX20, C3orf62, CSRNP2, FTL, RTL6, S1PR1, ZNF101, ATP5MF, ZNF117, JCHAIN, NAA10, PSKH1, CALCOCO2, RHOB, HIRIP3, NSMCE2, SAXO6, NSD3, GIMAP6, PCMT1, ADGRG5, RPL5, STK11, POLR1B, IPO4, UBL5, FMN1, HYI, COPG2, HMBS, LAP3, TGFBR2, UBASH3B, TES, FNTA, WDR1, IRF8, ZBTB2, PLCG2, IRAG1, DYNLT1, UQCRH, MGAT2, ETFRF1, RPS14, CSF2RA, F13A1, NPRL2, POLB, PECR, CCL3L1, HRH2, CIB1, PPP3R1, APOBEC3A, PTCH1, GCNT2, RPS25, THBS1, PDK2, MOSPD1, MRPL1, OGT, CRIPT, POLR2K, TBCA, RNPEP, FBXO38, NR3C1, MRPS7, ZNF831, ZNF641, MAFK, COPG1, FRAT1, TP53RK, SMAP2, PSMA1, RPS6KA4, MAFF, TRIM52, INTS14, SLC25A20, C11orf24, SLAMF6, RPS12, COX7A2, INPP4A, SLFN11, LSM10, TOMM22, EIF1B, CCNG1, UBE2L3, MOB1B, APOC1, EFL1, MTSS1, CAMK1D, RPS20, ZBTB34, HPS6, CD2AP, IFT80, TRIM35, RNASE6, VPS26C, GALNT7, PPP1R10, ZNF182, RPS9, GADD45G, MRPL57, MAF, PPIP5K2, MSH2, NFKB1, MOGS, CETN3, CD52, SFT2D2, PTGER2, MNAT1, TBXAS1, H3-3B, CPNE5, SUV39H1, ATP5ME, ZNF585A, FAM219A, RBM47, RPS27, TNFRSF8, DDX28, PCBP1, SKP1, NDUFS4, PPID, RAPGEF6, SLC35B2, HIPK2, DHX16, RPS6KA3, UPF1, NDUFB1, CYB561A3, CRYBG1, SPATA20, LRRC14, HSBP1, ATP11A, TNIP1, DUSP18, CHST14, RPS7, XYLT1, METTL5, PAPSS1, TIMM8B, GALNT11, DOCK11, RPL7, MARCHF6, CHFR, KLHDC2, SS18L2, UBE2D3, PUS1, PARP1, JUNB, HILPDA, NCSTN, CMBL, IRF5, TUT1, TBC1D14, CAMLG, ITM2C, CCDC66, PRR5L, RELCH, ZNF706, CSDE1, RPL36, RPS29, TMEM9, FKBP5, SNTB2, SLC37A2, RPS27L, CD163, TXNIP, RPL31, ERGIC1, INTS6L, STK17A, C1orf122, DIDO1, E2F3, LIX1L, CNP, RPS5, N4BP2L2, TAF8, MARCHF1, TMEM60, DPAGT1, FAAP20, TECPR2, RPS6KA5, LIN7B, GORASP2, ALDH16A1, ASB3, ZNF512, RPL23, P2RY13, RASGEF1B, NABP1, RPS6KB2, PSD4, COMT, RTRAF, MYD88, PIK3CG, RFWD3, LRFN1, ZHX1-C8orf76, PCED1B, TSLIG1, ZNF738, SYK, C2CD5, IER5L, NEK1, CMTR1, DNAJC2, AKAP8L, IRGQ, ZNF275, HMGB1, OTUD3, PDLIM2, SH2D3C, ZNF622, CASC3, PAN3, TSPAN17, RPS15, SLC18B1, TRA2B, GMFG, GRK3, PAQR8, MAP3K5, TPD52, ALDOA, METAP2, MYNN, H2AC20, DUSP7, NAA38, RPS11, PIN4, MOSPD2, RPL12, TMEM87B, RWDD1, THEMIS2, G3BP2, SIMC1, LHFPL2, CRY1, ATF4, WASHC5, DCTN5, RNF130, SIGLEC9, ALG2, MAP2K1, ESYT1, RPL41, SNRPD2, NDUFB2, WDR77, RAB29, TINF2, VAMP7, DUSP22, POLR3K, METTL13, UBE2F, ZFAND3, TMEM43, S100A8, HDHD5, ITM2B, CREB5, H2AC8, TNRC18, ZBTB33, TBC1D17, TPST1, RPL6, ENSA, PCNP, EDEM3, SLC35A4, MAP3K3, SUB1, TFIP11, RARA, TGFB1, FOXO4, TAF5L, ALDH5A1, FGD4, PPM1M, CASP8, CCDC71, GIMAP4, RAB35, ARHGAP27, KRT1, C1RL, COX7B, FGD2, BTG3, COX7A2L, IGSF8, CACUL1, GIT2, ZNF700, RBM8A, RPL32, SHC1, UQCRQ, INSIG1, NAP1L1, ST13, SLC9A8, JOSD1, TSPYL2, ABCG1, ADGRE2, LAMTOR1, PCIF1, MAML3, IRF2BPL, MS4A7, G0S2, INTS5, TXNL1, PCK2, LFNG, MON1B, ZMYM5, PYCR2, XPO1, CEBPD, EIF4E, RPL35, MRPS18C, WDR20, MAP1LC3A, C19orf53, SLPI, SYT11, PAG1, HES6, MTURN, LYRM1, IQCB1, CMKLR1, STRN3, POU2F2, NDUFAF1, FAM120B, ADPRS, LRRC8C, DENND1B, PARP6, U2AF2, CSTA, BCLAF3, METTL3, CASP10, PREX1, GLOD4, NENF, SLAIN2, H1-0, ZNF428, TXLNA, MPPE1, ZNF75A, KIF5B, WDR70, RAMP3, POLR2L, SLC19A1, PTPN9, CDKN2D, RAB18, KIAA0040, MORC2, RCOR1, OAS2, GNB1L, ZNF146, UBE3B, CHST2, CD86, CTU2, CXCL1, COX7C, ADAP2, SEM1, CANT1, RTF2, KLF4, RHOBTB2, SOD1, ABCA1, LDLRAP1, GIMAP5, MCCC1, AQP1, EPB41L3, CARD16, MRPS21, TRADD, MGA, HK3, HSP90AA1, ITPRIPL1, PPP2R2A, CNNM4, RPL39, SVIP, ATP5MJ, TRMT1, H4C11, FAU, MCM3, TM2D1, RHOA, RIT1, SLC35E3, TGIF2, TAF2, AP3M1, PRCC, CWF19L2, PPP1R15A, DPY30, RAB11A, RBBP7, MFAP1, THOC7, NDUFA1, NUP133, GKAP1, SRP14, CCDC149, DHX40, FOXN2, RRP9, CDC37, SIRPA, TMED4, ZNF608, MT-ND6, HSPA1L, WDR11, CNDP2, FAM120AOS, TSHZ3, ASPHD2, PSMA5, EIF4A3, RPL11, SLC35C1, ANKRD42, SEMA4B, PBX1, ZNF148, ZCCHC3, TCTN3, CAPN2, RUVBL1, TSTD1, MST1, GNAL, RAB6A, MTPN, JADE2, SLC24A4, CBX3, CD93, ARF4, DYNC2I1, CISD2, NDUFA2, PWWP2B, POU2AF1, TMEM260, CD14, POLE4, RMP64, RNF216, RPL24, PLEKHF1, RPS18, RPS3A, DHX35, TMEM209, PRF1, RGS16, NDUFA11, BLOC1S3, TLR4, UBE2E3, MASTL, CASS4, GLT1D1, ZC3H6, PYURF, IGF2BP2, RPA2, MICB, TMEM127, EIF1, ZBTB40, C5orf15, COX6C, WBP4, FBXW7, GBP1, CORO1A, ALKBH5, AZIN1, GTF3A, LATS1, UQCR11, PCBP2, AGBL5, ZNF48, MMP24OS, CCDC71L, RPL14, S100A6, TOMM7, BTBD9, GNAQ, MRPL55, SLC8A1, TRPM7, BCL10, GNS, DPP3, ZKSCAN5, WDFY4, LY96, ID1, HMGN5, SPATA13, H2BC21, FRA10AC1, ARHGEF6, PARP4, ARPC1B, TEX264, HIVEP3, AIDA, TGFBRAP1, NAPA, TLR2, GIMAP1, PLXNC1, TEPSIN, TNFAIP2, RPS17, CYBB, VDAC2, HMOX2, ZC3H4, OSBPL11, KLF10, ACSL5, DHX8, BCAM, DUS1L, UTP14C, CISH, TBC1D5, ADGRE5, EIF3J, TRA2A, SMNDC1, SLC25A35, RNASEL, SDHC, TSPAN14, MORF4L2, CPT2, MAP1S, RDX, TMEM80, ANAPC16, SCOC, MZB1, CSTF2, SLC35A5, ERVK3-1, VCAN, STT3B, TMEM218, PFDN5, IGBP1, SLC6A9, HDGFL3, STING1, CD59, RIPOR2, ZSWIM6, IL21R, IL1R2, CHCHD2, UAP1, PRRC1, CREBL2, TMED1, COLGALT1, RMND5A, TRIR, ZNF134, RUBCNL, ATP5MG, FKBP11, GIMAP8, FUS, PCBD1, RHOH, CCR1, SLC25A24, IPO11, CD4, FPR2, REM2, NHSL2, UBXN11, DOK3, GSTO1, C4orf36, MARCHF7, RIOK3, CHMP7, UNC50, SRP68, ZNF420, SF3B4, C2orf69, GDF15, USP12, LRRC58, CGRRF1, FBXO41, PMAIP1, PEX11B, RPL38, PIGP, NUB1, MAU2, GNAS, TCP11L1, PEAK3, MCTP1, KCNE1, SLC31A2, IGSF6, SLC9D1, CCT4, ZNF623, CSF1R, STRAP, RPL27, RPLP1, MAGOH, NAIF1, BRAF, SLC71A2, CCDC124, UBE2D2, IRF4, MVD, H2BC5, DPYSL2, C1GALT1C1, CTNNAL1, ZKSCAN8, ATF6, RNF187, TUFT1, IFFO2, MAFB, ABAT, TGM2, RIC8B, TFE3, APC, YPEL4, FAM217B, RPS10, BRI3, DPY19L3, CX3CR1, RETREG2, MPEG1, ATP5PO, RPS23, LPXN, KCTD9, NEDD9, MX2, EDC3, RPN2, CPT1B, DGCR2, METTL9, LSM3, FAM117B, MRC1, EED, GRK5, MAPKAPK2, PGM2L1, SPHK2, PPP1CB, PIK3CA, RGS19, CXCR1, FCRL6, TOR1AIP1, NBN, ZC3H7B, CAPN15, PLXDC2, ALG3, ATP5MK, DDX23, TMBIM6, IFI27, SBF1, PHGDH, MT-CO1, ING2, DYNLL2, APTX, FNIP2, COX20, IL16, KLF7, KRT10, SOCS1, PTER, DDX17, ARID3A, DYNLT3, CAPZA2, BTN2A1, PTK2, SOD2, ACTR10, TRMT112, GNE, KXD1, PDE4B, SLC1A3, PARP14, ARHGAP25, GTF2H1, ARMC7, CRAMP1, TRMO, S100P, MCM9, SIDT1, RCC2, MED1, CTSS, ANKRD9, GPR27, ASXL2, NFKBIL1, SRSF3, AAMDC, MAP3K8, QPCT, SZRD1, POGK, SLC35D4, ENPP5, ORAI3, INTS10, PLXNB2, ENTPD1, CPM, DISC1, NAAA, ZNF281, KCTD2, EIF4B, LPAR5, EXTL3, CXCR2, CD300C, CPVL, PICK1, NUP188, HDAC5, COXFA4L3, DAAM1, BSG, SNRPN, USP3, CTSH, TPT1, RAB13, CD180, SAMHD1, SEMA4A, GPX4, GBF1, CTBP2, ITPK1, ZNF318, RFT1, HIBCH, TLR1, GLIPR1, AKR1C3, ATP5MC2, DPH3, FGL2, ZC3H10, ELF4, ETFA, RAP1GDS1, TMEM185B, GAR1, RBM12, NUP42, BRWD1, SUFU, YPEL5, SUPT3H, NXT1, KCMF1, MGAT5, RBSN, STEAP4, CASTOR1, ZNF468, ABHD15, TLR10, CYCS, TMCC3, HS3ST3B1, TLR5, TMEM106C, NDFIP1, ARPC3, EZH2, CNEP1R1, CARD9, H3C10, POLA2, DRAP1, TUBGCP5, SEMA4D, FBXL12, PLEKHA3, RESF1, UBQLN1, RPL15, ADAM19, SNAPC5, NTAN1, RPL36A, NPM1, MAML1, SPCS3, PTP4A2, LNPK, NOTCH1, TBC1D7, RAB6B, TAX1BP1, PAFAH2, COQ7, SRPRA, TRAF6, EEF1B2, CD53, COA8, LMBRD2, GDE1, NXT2, CFAP20, ITPKB, RBMXL1, APEX2, GPR183, GET3, C1orf52, DUSP6, CCNJL, CKS1B, CTR9, TRANK1, PPP6C, KCTD12, RCOR3, MAP1LC3B, SEPTIN9, LAMTOR4, CCNC, ZC3H15, SIGLEC7, GADD45A, KLF13, EMC7, SAP18, CYBC1, SNRPG, FAM89B, ANXA5, CHD8, VBP1, UBE2B, NECAP2, WDR83OS, MEGF9, ERMAP, TLR8, SARM1, ADRB2, RAB9A, MED31, RIMOC1, CXCR4, LRRFIP2, MPV17, TNFRSF1A, ATP6V1H, KBTBD2, N4BP1, GPR160, KAZN, ENY2, ATP13A1, SWT1, ATP5PF, SUDS3, ETFB, BTN3A3, PELI1, CDV3, KCNJ15, CYP1B1, UQCRB, CTSC, RPS3, XPOT, COPB2, NUP37, PHAX, USP48, CHMP5, TUT7, ULK1, DNMBP, SLC30A7, ZMYM6, CDK13, ZNF264, H2BC18, NIBAN1, APOL6, SLC48A1, TRAM2, SNAP29, TMEM39A, SLCO3A1, MSL1, BAG5, SERTAD3, AVL9, FADD, DOCK8, TAL1, S100A9, ADIPOR2, GADD45B, RSL24D1, SLA, TOR1A, ANKRD44, CARD19, TM7SF2, CHST15, CHCHD3, SLC38A10, FIG4, HINT1, NDUFA6, CLCN3, KLHL5, ADA2, CMTM2, ARHGAP1, SORL1, HNRNPC, GTF3C2, WDR81, NRIP3, ANK1, RPS8, KDELR1, C16orf54, WDR75, TRMT6, ATP6V1G1, KATNBL1, BCL2A1, UCK1, DFFB, RPS21, FARSB, DYRK2, MSH6, RPL7A, RAB5IF, LY75, SIT1, IL18R1, SPRYD3, ARID1A, SLC9A9, UBE2M, UBC, DNAJA2, MRPS15, INAFM2, TRIM21, SART3, RPA1, RPL35A, ETF1, PPM1F, ACTL6A, ABI3, DOLPP1, C3AR1, TFDP2, DAP, DGLUCY, NEMF, SLC61A1, CSF2RB, WIZ, DEPDC5, CELF2, TLR6, CALHM2, MZT2A, TFDP1, VAPA, PANK2, COX14, CDC42EP2, CNOT3, DAP3, CBR4, FAM110A, H1-2, OSER1, TM9SF2, SHTN1, MAP2K3, HVCN1, TMEM167B, ZFAND6, PDE3B, RPS27A, DGKH, PDCD6IP, COMMD6, TTI2, CD40LG, PUDP, SLC4A7, PTPRF, TMEM256, CARHSP1, GABARAPL2, FMNL3, BMI1, MRPS5, RIC8A, PTGDR, PLEKHG3, CHTF8, RIPOR3, AHNAK, RPL34, CBX1, RPS16, FDFT1, CKAP4, FAM78A, EIF1AX, MAD2L1BP, OCIAD2, ZNF780B, CYRIA, C18orf32, RCSD1, C12orf57, MAP3K13, TSHZ1, RAB3D, RAP1GAP2, FRY, TRIM26, MANSC1, BUD13, OPTN, UBA3, ING1, SERINC3, COPS9, B2M, DAPK1, SSH2, PIGN, SYNGAP1, AK2, PISD, RIPK1, TPGS2, ADAM9

Column: 41598_2021_96095_MOESM4_ESM.xlsx-1-3_vs_4-6-Unnamed_0
Caption: were divided into clusters according to the previous PCA results. Additionally, a Supplementary spreadsheet **3**  Supplementary Information 4
Genes (1051): PNPLA2, ORC5, CSNK1G1, RPL27, ZBTB44, MUTYH, FAM91A1, TMEM273, FKBP5, TRA2B, CD84, CPPED1, RHOH, TCAIM, TBC1D5, LAS1L, SLC35E3, SLC9D1, RPS18, PA2G4, MAP1LC3B, ZBTB34, CASC3, CYCS, EIF4EBP2, YPEL5, KCNK6, BCS1L, TSPAN14, H2BC4, DDX18, ENY2, TUBB4B, HTRA2, H2BC11, XRCC6, DUSP22, H2AC25, TM7SF2, STRAP, TPT1, KRT1, RPS6KA4, CTSL, NTAN1, MAP1S, CDKL1, TSSC4, SUPT7L, CBX1, ARHGAP1, PPP3R1, PLEKHA3, ZNF146, AZIN1, CYBRD1, KIAA0040, MFN1, MAPK13, ERMAP, THBS1, PRAG1, RUVBL1, ARHGEF11, ACKR1, MARS1, MRC1, PAXIP1, ALDH16A1, MAPKAPK2, IGSF6, GEMIN5, XYLT1, EIF4A3, COX7A2, CZIB, INAFM2, PJA1, UBE2F, UBE2D3, RNH1, NPRL3, CREBRF, OSER1, TRMT1, CMTM2, PLEKHM1, CGRRF1, RPL23, KYAT1, ZFP36, BLOC1S5, OPTN, TERF2IP, UAP1, YPEL4, MR1, MPEG1, CDIP1, GIT2, RCSD1, CHPT1, ISCA1, ASXL2, FBXL18, SLC18B1, MCM3, COG1, INPP5K, GTF3A, SRSF8, OAT, GRK5, NFKB1, SLC48A1, ARHGAP27, ASPH, PTAFR, UNC50, RHOB, PSKH1, HEXIM1, PALS2, ORAI2, CHFR, TSPAN17, KCNE1, DNMBP, FADS1, HMGB1, RPL41, LSM1, DOK3, ZNF75A, LHFPL2, RPL35, ASL, GKAP1, CCNG2, NRROS, RPS6KA3, SARM1, CLK1, MS4A7, MARCHF1, TRAF6, CNOT9, H2BC8, COA6, RAP1GDS1, GBA2, ASCC1, TCEANC, VIRMA, BPGM, TMED4, TMCC2, COA8, H3C4, DEPDC5, SLC39A3, UBB, ING1, DPF3, P2RY13, STING1, LILRB3, CASP8, MAP3K8, LAIR1, FKBP1B, IGBP1, SLCO3A1, HIBCH, AHNAK, ID1, MVD, MAPKAPK5, PCIF1, ALG2, RPS14, ZNF701, ZNF736, RPL24, MEGF9, RESF1, TNFRSF8, SYK, ZBTB24, INTS15, MYD88, UBQLN1, CCDC191, DNASE1L1, RPL7, CD74, GRK6, TMA7, TXNIP, SPSB3, IRF8, HSPA5, FRY, ZNF608, FAU, WIZ, FURIN, SIDT1, EMILIN2, ACSL6, OSGEP, ARMC7, SH3BGRL, LY96, NAGK, NOL8, H2AC20, RPS8, LDLRAP1, OXA1L, NDUFAF3, PIGC, EEIG1, AVL9, GADD45B, SLC44A2, CARS1, UBE2H, C11orf24, ANGEL2, SUDS3, SNX3, RNF139, RIT1, RPL31, SLC25A35, NXT1, OSBPL11, LRRFIP1, MAML3, ALKBH5, RIPOR2, MRPL43, TNFRSF1A, UQCRB, FDFT1, GID4, SHTN1, TMEM51, CASP2, CSF2RB, FGL2, CLEC4D, TBC1D1, GBF1, TBCEL, MAFK, TMSB10, DDX28, SLC8A1, WDR82, MFAP1, ZNF641, CARD6, CD53, COPA, CXCR1, TLR8, RCL1, RIOK3, VASH1, XK, SERINC3, PCBP2, CBR4, PLA2G15, CHCHD7, JRK, TRIM35, TBC1D25, MLLT3, FZR1, JUNB, AHR, KLHDC2, ENPP5, PFKFB2, AGBL5, SERPINB9, TBC1D17, ZCCHC3, ACTR2, RPS15A, CRY2, UBE2D2, SEMA4A, LPXN, NFKBIA, TAF12, MAFB, SLPI, SLC35A4, UBE3B, STMP1, ABR, ZC3H4, TGFBR2, RPS27, ST14, RPS20, FPR2, MLEC, CNPPD1, COIL, BRMS1, SRSF3, SUPT3H, TAOK3, TNFSF14, IFI27, IRF2BPL, NEDD9, NUP188, UBE2M, DHDDS, ZNF420, DNAJC27, C3AR1, POFUT2, EIF1, CXCR4, COLGALT1, S100A8, CCR5, FAM78A, MIEF1, OSBP2, UBL5, SLCO4C1, NIBAN1, NFKBIE, C9orf40, SIRPA, TAPBPL, CD81, MBOAT2, CSF1R, YY1AP1, RWDD1, LCLAT1, ZKSCAN5, CREBL2, MAML1, LYRM1, CSTF1, ACD, CCDC71, TSHZ3, NUP42, RFX5, CMTR2, ADGRE5, LIPA, PBX1, ABHD8, AP3S1, POLA1, SZRD1, COMMD8, ANAPC16, ANXA5, RNASE6, CDIPT, PEX11B, SDE2, SOCS5, BBS7, ZRANB1, NAALADL1, KCMF1, CD33, EYA3, APEX2, KATNBL1, RTF2, CALHM2, CPT2, DAB2, HEATR6, TMEM164, EPB41L3, COX7C, ZNF8, ERGIC1, RPS10, METTL13, CYP27A1, TMEM229B, DCP1A, EDC3, ZNF689, SNTB2, KAT6A, CXCL1, RNF38, CYB561A3, MERTK, SLC29A3, C11orf96, PWWP2B, SLC25A44, MAGOH, RFNG, CERS6, DYRK2, CPNE5, MED15, MON1B, PUS1, GIMAP6, C3orf38, C16orf54, IDS, CSTF2, KLF10, IL1R2, CLIC2, ATG4D, GET3, ZNF738, CD163, FBXO7, HDDC3, CEBPB, ST3GAL2, EDEM2, SIMC1, PHGDH, INTS10, TBC1D22B, STRN3, SAMHD1, MXI1, TSHZ1, REXO2, FAM117B, SLFN11, GTF2H1, TAL1, DGLUCY, C5orf22, SLAMF6, ZSWIM6, PTRHD1, TSEN15, MTURN, CFAP298, PDCL, SVIP, PTCH1, RAB3D, ADAM19, LRRC61, EARS2, PSMD9, GNAZ, TRIM26, ATP5F1E, SLC66A2, HMBS, SGK3, TIGAR, ACHE, ZC3H10, CYP1B1, GNG10, RPS5, GNS, ZNF700, COPS2, DAPK1, MSI2, NR3C1, ORAI3, SORL1, PARP1, RGS16, RNF125, S100A12, CDC37, S100P, C2orf69, MYNN, UBE2L3, SNX20, IRAK2, LFNG, NSUN3, RPS6KB2, SLC37A2, RILP, USP48, SLC24A4, WRAP73, RPL9, CISD2, MAP4K2, MGAT2, ZBTB40, SIPA1L1, EIF1AX, PRF1, ABI3, TRAPPC12, DUSP7, TBC1D10B, LANCL2, FBP1, H2AC6, IPPK, F11R, RPL12, COPS9, USP4, ZC3H6, PIK3CA, MAIP1, SH2D3C, RPN2, JARID2, CIAO2A, ELF4, SPECC1L, KLF7, MIGA1, KCTD12, DCAF8, LARP1B, RASGEF1B, RNF130, H1-2, FAXDC2, ADD1, RPL14, MRPS21, LIMS2, ST13, STEAP4, TM9SF2, AGO3, GPR183, ZFPL1, NHSL2, MBD4, DCAF7, DOLPP1, GID8, METTL9, CSTA, CMBL, INPP5B, SKP1, RPS29, BLOC1S1, MGAT5, ZNF622, PPM1A, PCNP, AKT2, TTI2, ANKRD9, INTS5, KCNJ15, TRA2A, FAM110A, THEMIS2, ARID1A, ABL2, MGA, DMAC2, ZNF267, USP12, RTN4, NDUFAF8, TBC1D14, CX3CR1, STARD3NL, NAA38, SUV39H1, NATD1, LAMTOR1, KXD1, MPP1, PCBP1, GIMAP5, TMEM138, C12orf57, CNOT6, SAP30, GPX1, MTHFR, TNIP1, DDX31, S100A6, RIMOC1, KDM4B, PDSS2, FIG4, CREB3L2, TMCC3, CEBPD, ZNF430, TAF8, IGF2BP2, DHTKD1, MPV17, RAMP3, MIEN1, HPS1, VSIG4, CCNI, ANKRD17, BAG5, ITM2B, KCNH2, BAP1, TRMO, VAMP7, BSG, SAT1, NOP14, DPF2, TBC1D9B, PSMB7, TFDP1, SRP14, REST, DENND6A, TNFAIP2, PPT2, COMMD6, SLA, CNDP2, KLF3, ARID3A, SEC24D, DHX58, KIF3C, MARCHF7, RTL5, FEM1B, LACC1, AKAP19, KIR2DL4, MAP2K3, CPVL, MMP24OS, PAPOLA, EIF1B, NIF3L1, CHMP7, VCL, WASHC2A, RHOBTB2, DHX40, TMEM131, TMBIM6, PARP14, GATAD1, FADD, PTP4A2, EDRF1, E2F3, VTI1B, DCAF10, GMFG, DRAP1, POU2AF1, IRAG1, CXCL8, DCAF11, GADD45G, SF3A3, FAM229A, BCAM, DYNLL2, LRFN1, HS3ST3B1, MAP3K13, YIPF2, KIF13B, FBXL4, THOC7, ACSL5, ANGEL1, ARF3, IFFO2, RPL38, BTN2A1, UBE2B, GFUS, ZDHHC2, S100A9, CKAP4, EIF3J, BMS1, WDR48, NUDT2, RMND5A, EDEM3, BBIP1, DUS1L, MXD3, RPS19BP1, SMDT1, SYF2, VTA1, ABCC3, IL18R1, CDKN2D, ANKRD42, ADGRE2, AP3M1, BLOC1S3, TRAM2, SLC61A1, SCAMP4, TIMM8A, SEM1, JTB, RETREG2, PIGN, PSME4, DAP, CTSH, RPS9, RPS11, MARCHF8, ALG3, SEL1L, NAGLU, BIRC2, MORF4L1, H3C10, HSD17B4, RPL32, SIGLEC9, PAPSS2, NDUFAF1, REM2, AIDA, TMEM268, SLC1A3, LIX1L, WDR1, ZNF281, GTF3C2, MARCHF6, RFWD3, KCTD9, PAG1, LMBRD2, PTER, TBXAS1, SSH2, FIS1, NAGA, MAP3K3, C3orf62, DSE, ATP11A, CST3, CHMP5, OSBP, POLB, CTSC, SLC16A7, CD86, RPL36, ATOSB, RNF187, ATP5MC2, TRAPPC10, NBPF19, RPLP1, RDH11, SLC35F6, RTL6, CD180, ZNF318, GDE1, NIBAN2, MUC20, FGD4, H4C11, PHACTR1, PPIB, CREB5, STK17A, SLC38A10, NSD3, ADIPOR1, HVCN1, CTDNEP1, TBC1D30, SUCO, EPB41, ENTPD5, OPA1, COX7A2L, DENND1B, SOD1, PLA2G6, CRIPT, TTL, UBASH3B, METTL3, SRSF2, BCL2A1, ZNF264, ETFRF1, SPHK2, AAR2, NAT10, SOCS1, TLR2, KLHL18, TAX1BP1, COG2, MED31, FGD2, RAB8B, CYRIA, GPN2, PI4K2B, RSL24D1, FAM76B, MICU2, ATP5MK, MAF, GPR27, GAA, FOXO4, RPL35A, POGK, MZB1, PHYKPL, ADO, RPS17, TPGS2, AKR1C3, HEBP1, MAN2A2, MSH2, GLT1D1, BCCIP, WDFY4, KDM5A, TTC7A, GADD45A, ZNF671, TRIP12, GLG1, HDHD5, TMOD1, YIPF6, ATP13A2, RPS24, FASN, TBL1XR1, NAP1L4, CHST15, H2BC18, EFL1, ACAD8, RNF8, ABCG1, SART3, CLCN3, FAM120B, F13A1, PFDN5, GRAMD4, YPEL3, MYO5A, ARF4, MTMR2, GCNT2, DAP3, EIF4B, DNAJA2, OAS2, HEXA, SURF6, CYFIP1, RAB8A, SFXN1, MOGS, TFE3, DCUN1D1, RNASEL, HAGH, RPS15, THUMPD3, ULK1, RBM47, CDKN2C, CCNG1, COPG1, C6orf62, CD2AP, TGM2, ZNF585A, STX18, ATG4A, PCF11, NUP62, SPTLC1, DHX8, DCTN5, RAB3GAP2, FANCG, ZNF557, CKS1B, CD52, NBN, RPS12, IGSF8, CD300C, NET1, DNAJB9, CRYBG1, ELF1, ABTB1, NAAA, SH3GLB2, RCOR3, RAB6B, RIPOR3, FAM89B, XNDC1N, UQCR11, MAP2K1, MAP3K5, TMEM106A, PEAK3, H1-4, MLF2, HPS6, KIFC3, C11orf71, PLXDC2, TTYH3, RASSF4, H2AC8, TMEM222, AP1G1, PISD, BAIAP3, MPC2, DNAJC2, MTSS1, SHC1, TNFAIP1, TMEM63B, ZNF431, RFT1, TXNL1, CCR1, ZNF516, RAB5IF, C17orf58, GABARAPL2, WNK1, NDUFA2, SLC2A1, PDLIM7, RAB6A, PEX2, FRAT1, NOAZFP, TOMM7, CCNJL, MX2, UBE2E3, ITPRIPL1, CTNNAL1, ALKBH3, DOCK8, HNRNPC, AQP1, TET3, FCGR2B, TOR1AIP1, ATF6, TMEM43, CHP1, FAM120AOS, CIZ1, NAPA, FKBP11, CASP10, SH3BP5, BLOC1S2, SMIM5, RBM8A, CTR9, TAF15, SLC31A2, MMUT, FBXO9, HK1, ZNF808, PPP1CB, BMI1, VPS52, STK11, H2BC5, TMEM127, RPL11, RPS25, CACUL1, GLT8D1, CALCOCO2, ADA2, RAB35, TECPR2, NPRL2, PTPN9, GNAS, TRIR, SNRPN, TMEM167B, SDHC, TLN1, METTL25B, COX7B, CARHSP1, ADAP2, UPF1, CPM, FBXO38, GPR160, RCOR1, TRAK2, SLC6A9, AMFR, ZER1, ALDH5A1, DHX35, PYGB

Column: 41598_2021_96095_MOESM4_ESM.xlsx-1-3_vs_4-6-Gene
Caption: were divided into clusters according to the previous PCA results. Additionally, a Supplementary spreadsheet **3**  Supplementary Information 4
Genes (1047): CTSH, RILP, DENND1B, TMEM63B, ARID3A, GBA2, ZBTB24, DDX18, SEMA4A, UBE2D2, OXA1L, ARID1A, ACAD8, WDFY4, BAG5, PLEKHA3, USP4, RAB6A, PRAG1, CHST15, RBM47, ATP5F1E, ZNF689, DRAP1, TFDP1, BBIP1, SLFN11, ZNF622, YPEL3, FBXO7, METTL25B, CSTA, DYNLL2, GNAZ, NDUFAF8, ARF3, NUDT2, TMOD1, WRAP73, PARP14, FBP1, MYO5A, BLOC1S3, SLC35F6, S100P, ZNF267, FKBP1B, CD86, SEC24D, NUP188, C2orf69, ACTR2, FBXO38, RNF139, HS3ST3B1, MMP24OS, LILRB3, MARCHF1, PSMB7, MXI1, RPLP1, FEM1B, UBASH3B, TMEM43, COX7A2L, GIMAP6, ALG2, RGS16, IGSF6, CRIPT, RPS6KA3, TBC1D1, PNPLA2, BCAM, CSF1R, ZSWIM6, RAMP3, DUSP7, FKBP5, CYFIP1, WDR1, TNFAIP2, KLF3, GADD45B, DOLPP1, BMS1, DCUN1D1, ABCG1, FAM91A1, CDC37, RPS6KB2, RAB8A, SLC9D1, WIZ, HNRNPC, PCIF1, VTA1, SEM1, C16orf54, MAP2K1, RBM8A, UAP1, ABCC3, RNF38, EIF4A3, CMTR2, SLC35A4, KLHDC2, MAF, HEXIM1, NOP14, COX7A2, CDIPT, CGRRF1, DAP, SURF6, CASP8, EPB41L3, ALG3, MSH2, CPM, LANCL2, COPS9, COPA, SIRPA, DCP1A, SOCS1, ARMC7, RPN2, TMEM51, TBCEL, CCR1, SKP1, NBPF19, CD163, TSSC4, OSBP, NAGK, CRYBG1, RAB8B, MMUT, TOMM7, SAP30, SAT1, ETFRF1, PFDN5, MAP1S, DAPK1, RIOK3, ST14, TMBIM6, MIEN1, SNRPN, PLEKHM1, CARHSP1, PSKH1, MEGF9, GIT2, TAF15, ATF6, VTI1B, TXNIP, SPECC1L, BCL2A1, ZNF557, H3C10, ENTPD5, ASPH, RAB3GAP2, FBXO9, LAMTOR1, MRPL43, COLGALT1, VPS52, CYBRD1, COG1, DNAJA2, GCNT2, NIBAN2, CYRIA, DENND6A, MICU2, CZIB, FANCG, LMBRD2, PISD, FRAT1, SERPINB9, RNF130, YIPF6, YY1AP1, DHX35, RPL9, H4C11, ENY2, ABI3, TSHZ3, TM9SF2, ZNF430, TMEM127, TMEM138, SH2D3C, SAMHD1, CYP1B1, TCAIM, GRK5, ABHD8, TTI2, JRK, MBOAT2, TRAF6, FGD4, PARP1, FADS1, TPGS2, ID1, KIFC3, RPS9, CCNI, ZNF585A, RIT1, CSTF1, PTPN9, UBE2H, NAAA, XK, GEMIN5, DAB2, ZNF420, RPL31, RCL1, RTF2, SSH2, VIRMA, KLHL18, JUNB, MXD3, LRFN1, GPR183, CBR4, MRPS21, CTDNEP1, CYP27A1, MORF4L1, TMCC2, TRAK2, RPS17, H2AC6, CALHM2, CKAP4, BAP1, RPS20, MED31, FZR1, POGK, S100A12, PTER, MFAP1, TAF8, DPF2, NUP42, FDFT1, COX7B, DYRK2, KCMF1, HVCN1, NAGA, SYK, ZNF281, CTSL, ZNF264, SLC24A4, P2RY13, EARS2, GIMAP5, MUTYH, CDKL1, TMEM222, SLCO4C1, SUPT3H, RAB5IF, RHOH, FIG4, CHMP7, INPP5B, METTL9, RASSF4, RPL7, CPT2, UQCR11, FCGR2B, RNH1, TTL, GBF1, FADD, CIZ1, SLC37A2, MCM3, LARP1B, PIK3CA, OSBP2, WASHC2A, KAT6A, RPL11, PLA2G6, MYD88, RPS24, MPEG1, EDC3, RPS14, AGBL5, RHOBTB2, RNF125, ATG4A, NET1, TSPAN14, CXCR4, TBC1D10B, RPS6KA4, UBE2B, EDEM2, EIF1B, GTF3A, DOK3, SIMC1, PPT2, INPP5K, OAS2, DHDDS, SF3A3, SIGLEC9, TERF2IP, AGO3, INTS15, GID4, COIL, OPTN, KLF10, LPXN, CSTF2, LIX1L, AIDA, NIBAN1, LAS1L, MAML3, PEAK3, MTMR2, UBB, LDLRAP1, ORC5, UBQLN1, TGFBR2, LSM1, TAX1BP1, SVIP, S100A8, BSG, NFKBIA, TSHZ1, CNDP2, GMFG, NOAZFP, RPL41, RPS11, CRY2, DDX28, MGAT2, MGAT5, CCNG1, NXT1, STRN3, CCDC191, CST3, H3C4, ZNF608, ZRANB1, TNFAIP1, SH3BGRL, TRMT1, LRRFIP1, ZNF736, LHFPL2, RTL6, TBC1D5, RIMOC1, PFKFB2, DNAJC2, ZCCHC3, GPN2, MAML1, TRIM35, WDR82, AP3S1, FAU, HAGH, HDHD5, SLA, CXCR1, RPL35A, RFNG, APEX2, COPG1, MUC20, CD53, PHGDH, CKS1B, MBD4, ZFP36, SUV39H1, ZNF700, ANGEL1, ZNF671, KXD1, F13A1, PIGC, SIPA1L1, UBE3B, FPR2, COG2, ACKR1, TMEM268, ZER1, CTSC, ZC3H10, ZFPL1, RPS8, ARHGAP27, EDEM3, FAM120B, RASGEF1B, CARS1, SLC38A10, PDSS2, GLT1D1, SMDT1, HEATR6, TLR2, S100A9, STK11, CREB5, H1-2, COMMD6, HEBP1, SRSF3, FASN, RPL14, PTAFR, NFKBIE, RPS15A, LRRC61, PHACTR1, MAFB, EIF3J, EIF4EBP2, OSBPL11, FAM117B, ARHGEF11, REST, VASH1, RTL5, KRT1, DSE, COPS2, TUBB4B, UQCRB, S100A6, DEPDC5, XRCC6, TBC1D7, TMEM229B, THOC7, ACSL6, SUDS3, TNFRSF1A, MAP3K3, CD81, CD74, F11R, SH3GLB2, CALCOCO2, SLC29A3, CD300C, UBL5, SORL1, NEDD9, MAPK13, RPL27, HSPA5, NDUFAF3, AZIN1, PPP1CB, TGM2, TIGAR, GNG10, TNFRSF8, ALKBH5, TRIM26, MAP3K13, TRA2A, GDE1, MERTK, SYF2, NSD3, AKT2, RPL32, DMAC2, NUP62, ANAPC16, NPRL3, GNAS, IL1R2, RHOB, MON1B, CTR9, ASL, CASP2, MTHFR, ELF4, TRIR, MGA, C11orf71, SOCS5, UPF1, GLG1, H2AC8, BLOC1S5, ELF1, METTL13, MAP3K8, KCTD9, CTNNAL1, FAM89B, ATP5MK, CBX1, H2BC18, SRSF8, WNK1, ATP11A, NPRL2, PPP3R1, CD33, KIF13B, ZNF701, SLC6A9, BMI1, CXCL8, PYGB, DHX58, INTS5, ITPRIPL1, FKBP11, FAXDC2, SNTB2, ACSL5, TMA7, NDUFA2, RUVBL1, GTF2H1, ALKBH3, MARCHF8, PTRHD1, CHCHD7, TRMO, MAP2K3, NRROS, AKR1C3, KDM5A, SH3BP5, PWWP2B, PLXDC2, SLC44A2, DCAF11, CISD2, RPS18, YPEL4, TMEM106A, TBC1D9B, LACC1, GKAP1, PEX11B, H1-4, C12orf57, PAPOLA, HPS6, EIF1AX, SLC2A1, DNAJC27, MAPKAPK5, CYCS, TOR1AIP1, CNOT9, RCOR3, CCR5, IRF2BPL, RPS10, C3orf62, TMEM164, ADAP2, ZBTB44, XYLT1, ZNF8, SLC39A3, DNASE1L1, ABL2, MVD, RFX5, PDLIM7, ARHGAP1, OPA1, COMMD8, EIF1, SLCO3A1, PHYKPL, TTYH3, SHC1, CREBRF, AMFR, MLEC, CMBL, MPV17, RESF1, NAGLU, AHR, NDUFAF1, IGBP1, AQP1, SPSB3, KCNH2, MAP3K5, TSEN15, NAPA, KLF7, ACD, CHMP5, CDKN2C, BBS7, KCNJ15, PTP4A2, RPS12, RDH11, MOGS, FAM78A, RPS19BP1, ADIPOR1, GADD45A, SLAMF6, TM7SF2, RPL24, CEBPB, RWDD1, AAR2, PJA1, DHX40, SIDT1, IRF8, ZNF146, MARCHF6, AP1G1, NOL8, FGD2, LCLAT1, CPPED1, SLC48A1, TIMM8A, IGF2BP2, NFKB1, IL18R1, COA6, CPNE5, TMEM167B, ITM2B, CD180, DNAJB9, FAM110A, TRAPPC12, SRSF2, ST13, RCSD1, C17orf58, MYNN, C9orf40, ZC3H4, ANGEL2, CD84, EMILIN2, C3orf38, RPS5, USP12, GABARAPL2, ANKRD9, MPP1, RNASEL, IFFO2, BRMS1, FURIN, ORAI2, ALDH5A1, GADD45G, ADD1, C5orf22, AKAP19, ADGRE5, DHX8, GTF3C2, KATNBL1, TNIP1, SPTLC1, DPF3, MIEF1, SLC16A7, SZRD1, EYA3, PBX1, TAL1, ADO, CCNJL, GFUS, INAFM2, TRAM2, MED15, PAPSS2, RAB35, UBE2F, ZNF516, ZNF738, PSMD9, MLF2, GPR160, RPS29, CD52, FOXO4, C3AR1, REXO2, SLC35E3, STX18, POLB, AVL9, POU2AF1, IDS, RCOR1, PAXIP1, C11orf96, MLLT3, SRP14, STK17A, MAP1LC3B, STEAP4, ZNF318, IFI27, ST3GAL2, STING1, KCNE1, MFN1, NAA38, RNF8, TRIP12, IGSF8, TCEANC, RSL24D1, PUS1, KYAT1, KIR2DL4, ZNF808, NSUN3, PCNP, PCBP2, ERMAP, CASC3, MR1, GRAMD4, EFL1, UNC50, MX2, GRK6, SLC61A1, RFT1, EDRF1, SLC31A2, ASXL2, TBC1D14, SNX3, NIF3L1, C6orf62, CNOT6, VSIG4, CEBPD, LIMS2, PEX2, STRAP, PCBP1, THEMIS2, FBXL4, RPL35, FGL2, CLK1, ENPP5, SLC8A1, ZC3H6, KIAA0040, TNFSF14, SMIM5, ING1, ZBTB40, CASP10, COA8, RNASE6, TBL1XR1, TECPR2, MZB1, FBXL18, STMP1, SGK3, JTB, NBN, H2BC5, H2AC25, IRAG1, HIBCH, TRAPPC10, FAM120AOS, CCNG2, TRA2B, TMEM131, H2BC11, C11orf24, TXNL1, CDKN2D, CD2AP, CREBL2, THBS1, TMEM273, RMND5A, SEL1L, ERGIC1, PSME4, RFWD3, ZNF75A, CXCL1, BCCIP, PAG1, NAP1L4, DAP3, SLC18B1, ANKRD17, CLIC2, SDHC, RNF187, CNPPD1, DOCK8, H2AC20, VAMP7, IPPK, GLT8D1, KIF3C, ZKSCAN5, CCDC71, DGLUCY, RPS27, ORAI3, MIGA1, RPL12, TTC7A, DNMBP, CLCN3, YPEL5, JARID2, MAN2A2, DUSP22, GPX1, RIPOR2, IRAK2, DHTKD1, OAT, HPS1, SERINC3, MAPKAPK2, NTAN1, RPS15, PDCL, CSNK1G1, SLC66A2, KCNK6, OSER1, POLA1, CARD6, MAP4K2, KCTD12, LAIR1, GNS, HEXA, SLC25A35, TMSB10, SHTN1, HTRA2, RPS25, MTSS1, UBE2E3, RPL38, NHSL2, SNX20, ATOSB, CX3CR1, GAA, DUS1L, PRF1, MAIP1, RPL23, LYRM1, SLC25A44, BPGM, MARCHF7, GPR27, SFXN1, ATP5MC2, ARF4, RAB6B, PLA2G15, LFNG, PTCH1, RAB3D, MRC1, BCS1L, FRY, EIF4B, EPB41, ADAM19, LY96, NATD1, TBC1D17, TFE3, METTL3, ALDH16A1, NR3C1, OSGEP, SUCO, LIPA, MPC2, ADGRE2, BIRC2, NAALADL1, ZNF641, TBC1D22B, VCL, DCTN5, ACHE, AP3M1, EEIG1, INTS10, HDDC3, ABR, MAGOH, ASCC1, ANKRD42, RETREG2, ZDHHC2, UBE2D3, CMTM2, TAOK3, ANXA5, TLR8, WDR48, ATP13A2, CHPT1, ULK1, SDE2, ZNF431, POFUT2, TAPBPL, GET3, GATAD1, CHFR, HMGB1, FIS1, ADA2, CYB561A3, MS4A7, TAF12, MAFK, STARD3NL, TPT1, PI4K2B, CERS6, TMCC3, CIAO2A, UBE2L3, MSI2, SUPT7L, BAIAP3, HSD17B4, CACUL1, REM2, ABTB1, SLC1A3, TLN1, UBE2M, ISCA1, E2F3, RTN4, CPVL, CLEC4D, RAP1GDS1, MTURN, CREB3L2, PA2G4, RPL36, NAT10, THUMPD3, YIPF2, RIPOR3, HK1, TBXAS1, SCAMP4, PIGN, TET3, SARM1, TMED4, PPIB, AHNAK, GID8, SLPI, SART3, ZBTB34, DCAF10, PPM1A, TBC1D25, KDM4B, DCAF8, FAM229A, CFAP298, ATG4D, DCAF7, CDIP1, DDX31, COX7C, CSF2RB, HMBS, BLOC1S1, SPHK2, PCF11, TBC1D30, USP48, CHP1, SOD1, TSPAN17, FAM76B, BLOC1S2, BTN2A1
